Paper: PMC3711534
Gene lists read by software from the paper's tables and supplementary files (Rummagene). Names were converted to human gene symbols, whatever the organism studied; row order is not kept.

Column: NIHMS402539-supplement-1.pdf-1-GENE_SYMBOL
Caption: GCs (CXCR4lo, CD83hi), but not in their DZ counterparts (CXCR4hi, CD83lo)4, 6 (Fig. 1b-d; **Supplementary Fig. 1**)
Genes (14): AHR, BCL2, BCL2L1, BIRC3, CCL3, CCL4, CCND2, CD83, CFLAR, DUSP2, EGR1, EGR2, ELL2, GADD45B

Column: NIHMS402539-supplement-1.pdf-2-GARS
Caption: GCs (CXCR4lo, CD83hi), but not in their DZ counterparts (CXCR4hi, CD83lo)4, 6 (Fig. 1b-d; **Supplementary Fig. 1**)
Genes (22): GART, HK2, IER3, IL10, IL1R2, IRF4, JUND, MAPKAPK2, MEF2C, MIF, MYC, PIM1, PPP1R15A, RGS1, SERPINB9, SLC3A2, SPP1, TNFAIP8, TNFRSF12A, TNFRSF1B, UCK2, ZFP36
